Paper: PMC2799434
Source: Rummagene, which extracts columns of genes from supplementary tables. Genes are given as human symbols even where the study used another organism, and not in the table's order.

Column: 1756-0500-2-239.nxml--MST_profile
Caption: In the Rv09**2**  Assignment of M. tuberculosis to a geographic lineage by MSTST3ST8ST19ST17ST23ST6ST28ST14ST21ST4
Genes (6): CRYBG1, CADM1, CDK2AP1, MMP11, CD82, ST14
